Source: Rummagene, which extracts columns of genes from supplementary tables. Genes are given as human symbols even where the study used another organism, and not in the table's order.

Genes (5): CRP, IL10, IL17A, IL1B, IL6
Column: 41598_2020_76982_MOESM1_ESM.docx-0-Inflammatory_Marker
Caption: (CRP). Lower limits of detection for each inflammatory marker are shown in Supplementary Table **S1**  Supplementary information

Paper: PMC7686482
